Gene lists read by software from the paper's tables and supplementary files (Rummagene). Names were converted to human gene symbols, whatever the organism studied; row order is not kept.

Genes (21): DCX, DLX1, DLX2, DLX5, DLX6, GAD1, GAD2, MAP2, NES, OLIG2, SLC12A2, SLC12A5, SLC17A6, SLC17A7, SLC32A1, SLC6A1, SLC6A11, SLC6A13, SOX1, SYN1, TUBB3
Column: 41380_2021_1117_MOESM2_ESM.xlsx-Fig1_1-Gene_stable_ID; 41380_2021_1117_MOESM2_ESM.xlsx-Fig1_1-Gene_name
Caption: at predefined ratios. Specifically, we focused on generating SST+- and PV+-positive GABAergic neurons as CDH**1**  Supplementary table 1

Genes (14): CALB1, CALB2, CCK, FGF13, HTR3A, LGI2, MEF2C, NOS1, NPY, PVALB, RELN, SST, SYT2, VIP
Column: 41380_2021_1117_MOESM2_ESM.xlsx-Fig1_2-Gene_stable_ID; 41380_2021_1117_MOESM2_ESM.xlsx-Fig1_2-Gene_name
Caption: at predefined ratios. Specifically, we focused on generating SST+- and PV+-positive GABAergic neurons as CDH**1**  Supplementary table 1

Genes (10): CXCR4, EMX1, LHX6, LHX8, NKX2-1, NR2F2, SATB1, SOX6, SP8, ZEB2
Column: 41380_2021_1117_MOESM2_ESM.xlsx-Fig1_3-Gene_stable_ID; 41380_2021_1117_MOESM2_ESM.xlsx-Fig1_3-Gene_name
Caption: at predefined ratios. Specifically, we focused on generating SST+- and PV+-positive GABAergic neurons as CDH**1**  Supplementary table 1

Genes (64): ARID1B, BAIAP2, CDH13, CDH8, CDKL5, CHD2, CNTNAP2, CYFIP1, DISC1, DLG4, DLX1, DLX2, DLX5, DLX6, DTNBP1, EHMT1, EIF4EBP2, ERBB4, FGF13, FMR1, FOXG1, FOXP1, GABRA2, GABRB3, GIT1, GRID1, GRIN1, HOMER1, KALRN, KMT2C, LGI2, MBD5, MECP2, MEF2A, MEF2C, MEF2D, NF1, NLGN1, NLGN2, NLGN3, NLGN4X, NPAS4, NRG1, NRXN1, OPHN1, OXTR, PROX1, PTEN, PVALB, SCN1A, SHANK2, SHANK3, SLC1A2, SLC6A1, SMARCB1, SRGAP2, SRGAP2C, SYNGAP1, TBR1, TCF4, TRIO, TSC1, TSC2, UBE3A
Column: 41380_2021_1117_MOESM2_ESM.xlsx-FigID-Gene_stable_ID; 41380_2021_1117_MOESM2_ESM.xlsx-FigID-Gene_name
Caption: at predefined ratios. Specifically, we focused on generating SST+- and PV+-positive GABAergic neurons as CDH**1**  Supplementary table 1

Paper: PMC8960401
